Source: Rummagene, which extracts columns of genes from supplementary tables. Genes are given as human symbols even where the study used another organism, and not in the table's order.

Genes (258): ACER2, ADGRL2, ADPRH, ALDH1A2, APOE, APP, ARK2C, ARX, ATP5IF1, ATP5ME, AUTS2, AXIN2, BARHL2, BASP1, BAZ1A, CALD1, CCND2, CD24, CD47, CDH1, CDH2, CELF2, CFL2, CGNL1, CHCHD10, CHST2, CKB, CLDN6, CLDN7, CNTNAP2, CRB2, CRIP2, CYP26A1, DDAH1, DDIT4, DDT, DKK1, DLK1, DMRTA2, DNMT3B, DPYSL2, DST, DUSP5, ECI1, EFNA2, EFNA5, EFNB1, EFNB2, EHBP1, EMB, EMX2, EN1, EPCAM, ERAS, ERMN, EXOC5, EZR, FAM181B, FBLN1, FBN2, FEZF1, FGF8, FGFR1, FGFR2, FIGN, FLNA, FLRT3, FOXD1, FOXD4, FOXG1, FZD3, FZD5, FZD7, GALNT1, GAS1, GLDC, GLI3, GLS, GREB1L, GREM1, GSC, H2AC15, H2AC8, H4C4, HELLS, HES1, HES3, HES5, HESX1, HIPK2, HMGA2, HMGN3, HMGN5, HOPX, HPRT1, HS6ST1, IDI1, IFITM1, IFITM2, IFITM3, IGDCC3, IGFBP4, IGFBP5, IL17RD, ILDR2, IQGAP1, IRX1, IRX3, IRX5, JAG1, KHDRBS3, KRT18, L1TD1, LARP7, LARS2, LGALS1, LHX2, LIX1, LMO1, LPAR6, LRPAP1, LSR, LY6E, MAB21L2, MACROH2A1, MAF, MAGEH1, MCF2, MEIS2, MEST, MEX3B, MIB1, MID1, MLLT3, MRPL34, MSX1, MT-ND6, MTSS1, MYCL, MYCN, MYLK, NAV1, NAV2, NDN, NDUFA12, NDUFV3, NECAB2, NHERF1, NR2F1, NR2F2, NRCAM, NRG1, NRIP1, NRP2, NUMA1, OAT, OTX1, PALLD, PAM, PAX3, PAX5, PAX6, PCDH18, PCNT, PCSK1N, PEG10, PFN2, PHC1, PHLDA1, PIM1, PIM2, PLAGL1, PLAGL2, PLCB4, PLIN3, PODXL, POLR2L, POU3F1, POU3F2, POU5F1, PRKCI, PRTG, PTN, PTPRZ1, RAB25, RASGRP2, RAX, RBPMS2, RFLNB, RFX4, RND3, RO60, RPA3, RPL35, RPL37, RPRM, RRAGB, SACS, SALL1, SALL4, SCUBE1, SCUBE2, SERF1A, SIX3, SIX6, SMS, SNRPN, SOCS2, SORBS2, SOX21, SP5, SP8, SPARC, SPINT2, SPON1, SPRED1, SPRY2, STMN2, STOX2, TAB2, TAL2, TCF7L1, TCF7L2, TENM4, TLE4, TLE5, TMEM108, TMEM132C, TMEM256, TNFRSF19, TNRC18, TOX3, UBE2K, UCHL1, VAMP8, VCAN, VIM, VSTM2B, WFDC2, WLS, WNT1, WNT8B, WSCD1, XPOT, YAF2, ZBTB16, ZDBF2, ZEB1, ZFHX3, ZFHX4, ZFP36L1, ZFP36L2, ZIC1, ZIC2, ZIC3, ZIC5, ZMYND8, ZNRD2
Column: elife-102819-supp4.xlsx-forebrain-Gene

Genes (263): ABLIM1, ACER2, ADPRH, AKAP12, APOE, ARK2C, ARL4A, ARL5B, ASCL1, ATP5ME, AXIN2, BASP1, BAZ1A, CALCA, CCND1, CCND2, CDH1, CDH2, CELF2, CELSR1, CGNL1, CHCHD10, CHD3, CHST2, CKB, CLDN10, CLDN6, CMTM8, COL2A1, CRABP1, CUEDC1, CXCL12, CYP26A1, DDIT4, DLL1, DNMT3B, DPYSL2, DST, DUSP6, ECI1, EFNA2, EFNA5, EFNB1, EFNB2, EFNB3, EHBP1, ELAVL3, EMB, EN1, EN2, ENPP2, EPB41L4A, EPCAM, EPHA4, ERAS, EXOC5, EZR, FAM181B, FAU, FEZ1, FGF17, FGF8, FGFR1, FGFR2, FIGN, FKBP11, FLNA, FLRT1, FLRT3, FOXD4, FST, FZD10, FZD2, FZD3, FZD5, FZD7, GALNT1, GALNT7, GAS1, GLRX, GREB1L, H2AC15, H2AC8, H2AJ, HDAC6, HES3, HES5, HESX1, HS6ST1, HSP90AB1, IFITM2, IGDCC3, IGFBP2, IGFBP5, IL17RD, ILDR2, INA, IQGAP1, IRF2BP2, IRF2BPL, IRX2, JAG1, KLF3, KLHL9, KRT18, KRT8, L1TD1, LAPTM4B, LARP7, LCORL, LDHB, LEF1, LGALS1, LHX5, LIX1, LMO1, LSM7, LSR, LY6E, MAB21L2, MACROH2A1, MAGEH1, MAML3, MAN2A1, MEST, MEX3B, MID1, MLLT3, MN1, MRPL34, MSMO1, MSX1, MT-CO1, MT-CO3, MT-ND1, MT-ND6, MYC, MYCL, MYCN, MYH9, MYLK, MYO10, NAV1, NDN, NDNF, NDUFA12, NDUFV3, NHERF1, NKD1, NKX6-2, NPTX2, NR2F1, NR2F2, NR2F6, NREP, NRIP1, OAT, OTX1, OTX2, OXCT1, PALLD, PAM, PAX3, PAX5, PAX8, PCNT, PCSK1N, PDGFA, PDHA1, PEG10, PFN2, PHC1, PHLDA1, PHLDA2, PHOX2A, PIM1, PIM2, PKDCC, PLAGL2, PLCH1, PLEKHA1, PLP1, PLS3, POLR2L, POU3F2, POU5F1, PPP1R9A, PRKAR2B, PRTG, PTN, RAB28, RAI14, RASGRP2, RBPMS2, RFLNB, RFX4, RGMA, RO60, RPA3, RPL35, RPL37, RPL38, RPL41, RPS21, RPS29, RRAGB, SALL1, SALL4, SEPTIN3, SERF1A, SHISA2, SIX3, SMS, SNRPN, SOCS2, SORBS2, SOX13, SOX21, SOX9, SP5, SPARC, SPINT2, SPON1, SPRED1, SPRY1, SPRY2, STMN2, STOX2, TCF12, TCF7L1, TENM4, THBS1, TIMP3, TLE4, TLE5, TMEM132C, TMSB10, TNRC18, TOX3, TPBG, TRH, TSPAN13, TSPO, TUBB3, UBE2K, UCHL1, UPP1, VCAN, VEZF1, VSTM2B, WFDC2, WLS, WNT1, WNT8A, WSCD1, ZBTB16, ZEB1, ZFHX3, ZFHX4, ZFP36L1, ZIC1, ZIC3, ZNRD2
Column: elife-102819-supp4.xlsx-midbrain-R1-Gene

Genes (321): ABLIM1, ACER2, ACLY, ADAM12, ADGRL2, ADGRV1, ADPRH, AKAP12, ALPL, APELA, APLN, APOE, ARHGAP29, ARK2C, ATP5ME, BASP1, BCL2, BCL2L11, BOC, BST2, BTBD17, CACNG4, CASZ1, CD47, CDH1, CDH2, CDKN1A, CDON, CDX1, CDX2, CELF2, CGNL1, CHCHD10, CHD9, CHST2, CKB, CMTM8, COL1A1, COL1A2, COL2A1, CRABP1, CXCL12, CXXC4, CXXC5, CYP26A1, CYP26B1, DACT2, DDIT4, DHCR24, DNMT3B, DOCK7, DPYSL2, DPYSL5, DQX1, DST, DUSP9, ECI1, EFNA5, EFNB2, EFNB3, EGFL7, EGR2, EN1, EPB41L4A, EPCAM, EPHA1, EPHA4, EPHA7, EPHB1, EPHB2, ERAS, ETV4, EXOSC2, EZR, FAM181B, FEZ1, FGF3, FGFBP3, FGFR2, FHL1, FHOD3, FIGN, FIGNL2, FJX1, FKBP11, FOXD3, FOXP1, FRAT2, FST, FZD10, FZD3, FZD7, GALNT1, GAS1, GBX2, GCAT, GDF10, GLI3, GLS, GOLGA3, GRB7, GRSF1, H2AC15, H2AC8, H3C6, H4C4, H4C8, HES3, HES5, HNF1B, HOXA1, HOXA2, HOXA3, HOXB1, HOXB2, HOXB3, HOXB4, HOXB8, HOXD4, HPRT1, ID1, ID2, IER5, IFITM1, IFITM3, IGFBP2, IGFBP5, IKZF2, ILDR2, IQGAP1, IRX2, IRX3, IRX5, ISYNA1, ITM2B, JAG1, JAM3, KBTBD11, KCNA1, KDM3A, KDM7A, KIF1B, KLF3, KMT2E, KRT18, L1TD1, LDHB, LGALS1, LGR4, LHPP, LIX1, LMO1, LRATD1, LRP2, LSR, LY6E, MACROH2A1, MAF, MAFB, MAGEH1, MAPK10, MCC, MEF2C, MEIS1, MEOX1, MEST, METRN, MEX3B, MID1, MKRN1, MLLT3, MN1, MOGAT2, MRPL34, MSX1, MT-ND6, MTSS1, MYCL, MYCN, MYLK, NAB2, NAPSA, NBEA, NCALD, NDN, NDNF, NDUFA12, NECTIN2, NEFM, NHERF1, NKX1-2, NKX6-1, NKX6-2, NNAT, NPTX2, NR1I4, NR2F1, NR2F2, NREP, NRIP1, NRP2, NSG2, NUAK1, NUDT4, NXN, OAT, OPCML, OTX2, OXCT1, P4HA1, PAK1, PALLD, PALM3, PAX2, PAX3, PAX5, PAX6, PCSK1N, PDE11A, PDGFA, PEG10, PEG3, PFN2, PHC1, PHGDH, PHLDA2, PHLDA3, PHOX2A, PIM1, PIM2, PLAT, PLCH1, PLXNA2, POLR2L, POU3F1, POU3F2, POU5F1, PPP1R1B, PPP3CA, PRRX2, PRSS23, PTN, PTPN13, RAI14, RANGRF, RASGRP2, RBP1, RBPMS2, RFX4, ROBO2, RPA3, RPRM, SALL2, SALL4, SEMA3E, SEMA4F, SEMA6A, SEPTIN3, SERF1A, SFRP1, SFRP2, SFRP5, SIRPA, SKAP2, SKIDA1, SLC2A1, SLC7A3, SMOC1, SMYD2, SOX1, SOX2, SOX21, SOX9, SP5, SPINT2, SPON1, SPRY2, SSBP2, STOX2, TAGLN2, TBL1XR1, TCF12, TCF7L2, TENM4, THBS1, TIMP3, TLE4, TLE5, TMEM108, TMEM47, TMSB4X, TNFRSF19, TNRC18, TOX3, TRH, TSC22D1, TSHZ1, TUBB2B, UBASH3B, UBL3, UPP1, VANGL2, VGLL3, VIM, VSTM2B, WFDC2, WLS, WNT1, WNT8A, ZBTB16, ZDHHC20, ZEB1, ZFHX4, ZFP36L2, ZIC3, ZMYND11, ZMYND8, ZNF423, ZNRD2, ZSWIM6, ZYX
Column: elife-102819-supp4.xlsx-hindbrain-Gene

Genes (543): ABCG5, ACER2, ACLY, ADA, ADAM12, ADAMTS19, ADGRG1, AFF1, AFF3, AKAP12, ALDH1A2, ALPL, AMOT, ANO1, APELA, ARHGAP24, ARHGAP29, ARHGEF28, ARID3A, ARID3B, ARL4A, ARX, ASCL1, ATP2B4, AUTS2, AXIN2, BARHL2, BATF3, BCL2, BEX3, BMP7, BOC, BTBD17, CACNA1G, CACNA2D1, CACNB3, CACNG4, CADPS2, CALB2, CALCA, CALD1, CAMK2N1, CAPN6, CASZ1, CBLN2, CCNJL, CD24, CD47, CDKN1C, CELSR1, CEMIP2, CERCAM, CERS4, CHCHD10, CHD3, CHST15, CHST2, CITED2, CKB, CLDN10, CLEC2L, CLU, CMTM8, CNKSR2, CNPY1, CNTNAP2, COBL, COL1A1, COL1A2, COL2A1, COL9A2, CPE, CPLX2, CRABP1, CRABP2, CRIM1, CRIP2, CTHRC1, CTNNBIP1, CXXC4, CXXC5, CYP26A1, CYP26B1, CYP26C1, DACH1, DACH2, DBX1, DEPDC7, DKK1, DKK2, DLK1, DMRT3, DMRTA1, DMRTA2, DSEL, DUSP5, DUSP6, EBF1, EDARADD, EDN1, EFNA2, EFNB1, EFNB2, EFNB3, EGR2, EHBP1, ELMO1, ELMOD1, EMP1, EMX2, EN1, EN2, ENPP2, EPB41L4A, EPHA4, EPHA7, EPS8, ERAS, ERICH2, ERMN, ETV5, EXOC6, EYA2, EZR, FABP7, FAM110D, FAM13C, FAM174B, FAM181A, FAM181B, FAM53B, FBLN2, FBN2, FEZ1, FEZF1, FEZF2, FGF17, FGF18, FGF3, FGF8, FGFR2, FHAD1, FHDC1, FHL1, FHOD3, FILIP1, FLRT1, FLRT2, FLRT3, FNDC3B, FOXA1, FOXA2, FOXB1, FOXD1, FOXD4, FOXG1, FREM1, FREM2, FRMD4B, FST, FZD10, FZD2, FZD4, FZD5, FZD7, FZD8, GADD45G, GALNT10, GALNT7, GAP43, GAS1, GBX1, GBX2, GDF10, GJB3, GLDC, GLI3, GLIPR2, GMPR, GPC3, GPC4, GPD2, GPRC5C, GPX3, GREM1, GRIK3, GRIN2A, GRTP1, GSC, GSC2, HDAC11, HDAC6, HES1, HES3, HES5, HESX1, HOPX, HOXA2, HOXB1, HOXB2, HOXB3, HSD11B2, HSPB8, ID1, ID2, IFITM1, IGDCC3, IGFBP2, IGFBP3, IGFBP5, IL17RD, ILDR2, INA, IQGAP1, IRF2BPL, IRS4, IRX1, IRX2, IRX3, IRX5, ISM1, ITGA6, ITGB5, ITGB8, JAG1, JAK2, KCNA1, KCNA5, KIF21A, KLHDC8B, KLHL13, KLHL14, KRT18, KRT8, LAPTM4B, LARGE2, LDHB, LGI1, LGI2, LGR4, LHX2, LHX5, LIFR, LIMCH1, LIX1, LMAN1, LMO1, LMX1A, LMX1B, LPAR1, LPAR4, LRATD1, LRATD2, LRRC7, LRRTM3, LRTM1, LTBP1, MAB21L2, MAF, MAFB, MAOB, MAP2, MAPK10, MCF2, ME3, MECOM, MEF2C, MEIS1, MEIS2, METRNL, MEX3B, MIP, MKRN1, MLLT3, MMP14, MN1, MPPED1, MSX1, MSX2, MXRA7, MYB, MYCL, MYLK, MYO10, MYO5B, NAB1, NAB2, NAPSA, NAV2, NCALD, NCAM1, NEBL, NECAB2, NEDD9, NEFH, NEUROG1, NEXN, NFIA, NHERF1, NKAIN4, NKD1, NKX2-1, NKX2-2, NKX2-4, NKX6-1, NKX6-2, NNAT, NOG, NOTUM, NPAS3, NR1I4, NR2E1, NR2F1, NR2F2, NRCAM, NREP, NRG1, NRGN, NRIP1, NRIP3, NRP1, NRP2, NSG2, NTF3, NTN1, NTNG1, NTRK2, NUAK1, NXPH1, OAF, OGFRL1, OLFML3, OLIG3, OPCML, OTX1, OTX2, PAK3, PAM, PAPPA, PARVB, PAX2, PAX3, PAX5, PAX6, PAX7, PAX8, PBXIP1, PCDH8, PCP4L1, PCSK1N, PCSK2, PCYT1B, PDE11A, PDE4D, PDGFRA, PDZRN3, PEAK1, PEG10, PEG3, PEX5L, PHLDA1, PHLDA2, PHOX2A, PHOX2B, PID1, PIM1, PIM2, PKDCC, PKNOX2, PLAGL1, PLAT, PLCD4, PLEKHA1, PLEKHG1, PLP1, PLS3, PLTP, PLXNA2, POU3F2, POU3F3, POU3F4, POU6F2, PPP1R1B, PRKAR2B, PRMT8, PRSS23, PRSS35, PTCH1, PTH1R, PTN, PTPRZ1, PTX3, PYGL, QPRT, RAB3B, RAI14, RAMP2, RASGRP2, RASSF2, RAX, RBFOX3, RBM24, RBP1, RBPMS2, RFLNB, RFX4, RGS2, RHPN2, RLN1, RND3, RNF152, ROBO2, RPRM, S100A10, S100A13, SALL1, SALL3, SAMD5, SCD, SCRN1, SCUBE1, SCUBE2, SDK2, SELENOP, SEMA3E, SEMA4F, SEMA6A, SERPINE2, SGTB, SHH, SHISA2, SHROOM3, SHTN1, SIX3, SIX6, SLC1A3, SLC2A1, SLC35F1, SLC39A8, SLC44A5, SLCO3A1, SLIT2, SLIT3, SMOC1, SNX30, SORBS2, SORCS2, SOX1, SOX13, SOX21, SOX5, SOX6, SOX9, SP5, SP8, SP9, SPARC, SPARCL1, SPEG, SPINK1, SPINT2, SPON1, SPRED1, SPRY1, SPRY2, SRCIN1, ST8SIA4, STK26, STMN2, SULF1, SYT11, SYT7, TAC1, TAFA1, TAL2, TCF7L1, TCF7L2, TCFL5, TENT5A, TEX15, TGFB2, THBS1, THSD4, THSD7A, TIMP3, TIMP4, TLE5, TMEM108, TMEM132C, TMEM35A, TMEM38B, TMTC2, TNFAIP6, TNFRSF19, TNNT1, TOX2, TOX3, TPBG, TRABD2B, TRH, TRIB2, TRIL, TRPS1, TSHZ1, TSHZ3, TSPAN13, TSPAN18, TTC28, TUBB2A, TUBB2B, TUBB3, TUBB4A, TUBB6, UCP2, UPP1, UTRN, VANGL1, VAX1, VEGFC, VGLL3, VIM, VIT, VSTM2B, WFDC2, WFIKKN1, WIF1, WLS, WNT1, WNT3A, WNT4, WNT5A, WNT5B, WNT7B, WNT8A, WNT8B, WSCD1, ZFHX3, ZFHX4, ZIC1, ZIC2, ZIC3, ZIC5, ZNF423
Column: elife-102819-supp7.xlsx-Sheet1-Gene

Genes (175): AFF1, AFF3, AR, ARID3A, ARID3B, ARID5B, ARX, ASCL1, BARHL1, BARHL2, BASP1, BATF3, BHLHE41, CASZ1, CITED2, CSRP2, CXXC4, CXXC5, DACH1, DACH2, DBX1, DLX5, DMBX1, DMRT3, DMRTA1, DMRTA2, EBF1, EGR2, EMX2, EN1, EN2, ETV5, FEZF1, FEZF2, FOXA1, FOXA2, FOXB1, FOXD1, FOXD3, FOXD4, FOXG1, FOXO1, GBX1, GBX2, GLI1, GLI3, GSC, GSC2, HES1, HES3, HES5, HESX1, HIVEP2, HOPX, HOXA2, HOXB1, HOXB2, HOXB3, ID1, ID2, IKZF2, INSM1, IRF2BPL, IRX1, IRX2, IRX3, IRX5, KLF3, LHX2, LHX5, LMO2, LMX1A, LMX1B, MAF, MAFB, MAML3, MECOM, MEF2C, MEIS1, MEIS2, MN1, MSX1, MSX2, MXD4, MYB, MYCL, MYCN, NAB1, NAB2, NEUROG1, NEUROG2, NFIA, NKX2-1, NKX2-2, NKX2-4, NKX6-1, NKX6-2, NPAS3, NR2E1, NR2F1, NR2F2, NRIP1, OLIG2, OLIG3, OTX1, OTX2, PAX2, PAX3, PAX5, PAX6, PAX7, PAX8, PBXIP1, PCBD1, PEG3, PHOX2A, PHOX2B, PKNOX2, PLAGL1, POU3F1, POU3F2, POU3F3, POU3F4, POU6F2, PROX1, PRRX2, PTX3, RARB, RAX, RFX4, SALL1, SALL3, SIM2, SIX3, SIX6, SMAD3, SOX1, SOX13, SOX21, SOX5, SOX6, SOX9, SP5, SP8, SP9, STOX2, TAL2, TCF7L1, TCF7L2, TCFL5, TFAP2A, TFAP2B, TFAP2C, TGFB1I1, TLE1, TLE5, TOX2, TOX3, TRPS1, TSHZ1, TSHZ2, TSHZ3, TWIST1, VAX1, WWC1, ZBTB38, ZEB2, ZFHX3, ZFHX4, ZIC1, ZIC2, ZIC3, ZIC4, ZIC5, ZNF423
Column: elife-102819-supp8.xlsx-Transcription_Factors-Gene

Genes (140): ACKR3, ANGPT1, APELA, AR, BMP5, BMP7, BOC, CALCA, CD24, CD47, CDH6, CLU, COL1A1, COL1A2, COL2A1, COL9A2, CTHRC1, CX3CL1, CXCR4, DKK1, DKK2, DLK1, DLL3, DRAXIN, EDN1, EDNRA, EDNRB, EFNA2, EFNB1, EFNB2, EFNB3, EPCAM, EPHA4, EPHA7, ETV5, F3, FAT4, FBLN2, FGF17, FGF18, FGF3, FGF8, FGFR2, FGFR3, FGFRL1, FLRT1, FLRT2, FLRT3, FRZB, FZD7, GDF10, GNG2, GPC3, GPC4, IFITM1, IGDCC3, IGFBP5, IGFBPL1, IGSF21, ILDR2, IRS4, ITGA6, ITGB5, ITM2B, JAG1, JAK2, JAM2, KCNA1, LGI1, LGI2, LIFR, LTBP1, MMP14, NCAM1, NID1, NID2, NLGN3, NR1I4, NRCAM, NRG1, NRP1, NRP2, NRXN3, NTF3, NTN1, NTNG1, NXPH1, OPCML, PAM, PDGFRA, PLAT, PLTP, PTCH1, PTN, PTPRD, PTPRZ1, RBP4, RGMA, RGMB, RLN1, RSPO1, RSPO2, S100A10, SCUBE2, SDK2, SELENOP, SEMA3A, SEMA3C, SEMA3E, SEMA3F, SEMA4F, SEMA6A, SERPINE2, SFRP1, SFRP2, SHH, SLIT2, SLIT3, SPARC, SPINK1, SPON1, TAC1, TCN2, TGFB2, THBS1, TIMP3, TRH, UNC5C, VCAN, VEGFC, VIM, WNT1, WNT3, WNT3A, WNT4, WNT5A, WNT5B, WNT7B, WNT8A, WNT8B
Column: elife-102819-supp9.xlsx-Ligands-Gene

Genes (101): ACKR3, ADGRG1, ADGRL2, BOC, CD47, CDH11, CDH7, CDON, CELSR1, CLDN10, CLEC2L, COL1A1, COL1A2, COL2A1, CTHRC1, CXCR4, DLK1, EDNRA, EDNRB, EFNB1, EFNB2, EMP1, EPCAM, EPHA4, EPHA7, EPHB2, EZR, F3, FGFR2, FGFR3, FGFRL1, FLRT1, FLRT2, FLRT3, FZD10, FZD2, FZD4, FZD5, FZD7, FZD8, GAS1, GPC4, GREM1, IGDCC3, IGSF21, IL17RD, ILDR2, ITGA6, ITGA8, ITGB5, ITGB8, JAG1, JAK2, JAM2, KCNQ3, LGR4, LIFR, LPAR1, LPAR4, LRP2, LRRTM3, LRTM1, MBP, NCAM1, NLGN3, NOTCH2, NRCAM, NRP1, NRP2, NRXN3, NTNG1, NTRK2, OPCML, PCDH8, PDGFRA, PLXNA2, PLXNC1, PROKR1, PTCH1, PTH1R, PTPRD, PTPRZ1, RAMP2, ROBO1, ROBO2, SDK2, SIRPA, SLITRK2, SLITRK6, SORCS2, THBS1, THSD7A, TNFRSF19, TNFRSF21, TSPAN13, UNC5B, UNC5C, VANGL1, VCAN, VSTM2B, WLS
Column: elife-102819-supp9.xlsx-Receptors-Gene

Genes (1394): AACS, AAGAB, AAMP, AARS1, ABCF1, ABI3BP, ABL1, ABLIM1, ABR, ABRACL, ABTB2, ACAT2, ACLY, ACOT13, ACOT7, ACSL4, ACTB, ACTG1, ACVR2A, ADAMTS1, ADAMTS15, ADAMTS5, ADAMTS9, ADAT2, ADGRB1, ADGRL2, ADGRL3, ADGRV1, ADPRH, ADRB2, AFDN, AFF1, AGFG2, AGO1, AHDC1, AHI1, AHSA1, AIFM1, AIMP1, AKAP12, AKAP9, AKIRIN1, AKT3, ALDH1A2, ALDH1L2, ALKBH3, ALYREF, AMN, AMOT, AMOTL1, AMOTL2, ANAPC15, ANK2, ANKEF1, ANKRD11, ANO1, ANP32B, ANP32E, APC, APEX1, APOC1, APP, APPL1, APRT, AQP4, ARHGAP33, ARHGAP35, ARHGEF10, ARHGEF28, ARHGEF9, ARID1A, ARID2, ARID3A, ARK2C, ARL4A, ARL4C, ARL6IP1, ARL6IP4, ARMC5, ARMCX2, ARNT2, ARRDC4, ARX, ASAP1, ASPSCR1, ASTN1, ASXL3, ATN1, ATP2A2, ATP5F1E, ATP5ME, ATP5MK, ATP6AP2, ATP6V1G1, ATRAID, ATRX, ATXN1, ATXN10, ATXN1L, ATXN2, ATXN7L3B, AUTS2, B2M, B4GALT6, BABAM2, BACH1, BANF1, BARHL2, BATF3, BAZ1A, BCAP29, BCAT2, BCL2, BCOR, BDH2, BDKRB1, BEX1, BEX3, BICRA, BLMH, BMAL1, BMF, BMP4, BMPER, BMPR1A, BNIP3L, BOC, BOK, BOLA2, BRD2, BRMS1L, BSDC1, BSG, BST2, BTBD10, BTBD2, BTF3, BTF3L4, BZW2, C12orf57, C1QBP, C1QL1, C8G, CACHD1, CACNA1G, CACNG4, CADM1, CALM1, CALR, CAPNS1, CAPRIN1, CASK, CBFA2T3, CBLN1, CBX1, CBX3, CCDC171, CCDC177, CCDC187, CCDC22, CCDC34, CCDC88A, CCDC90B, CCND1, CCND2, CCND3, CCNE1, CCNE2, CCNI, CCNT2, CCT3, CD24, CD3E, CDH1, CDH11, CDH15, CDH6, CDK6, CDON, CECR2, CENPE, CENPF, CEP350, CEP57, CETN2, CFAP36, CFAP54, CFDP1, CHCHD2, CHD1, CHGA, CHN1, CHN2, CHORDC1, CIAPIN1, CIT, CITED1, CITED2, CKAP4, CKB, CKS2, CLDN6, CLTB, CNBP, CNN3, CNOT3, CNTD1, CNTFR, CNTNAP2, COBL, COL18A1, COL1A2, COL6A1, COMT, COPG1, COQ2, COQ9, COX4I1, COX7C, COXFA4L2, CPE, CPNE5, CRABP2, CRB2, CREBBP, CRELD2, CRLF3, CROCC, CRYBA1, CRYGB, CRYZ, CSNK1A1, CST3, CSTB, CTDSP1, CTH, CTNNAL1, CTSZ, CWC27, CXADR, CXXC5, CYCS, CYFIP2, CYP51A1, DAAM1, DAB2IP, DACH1, DACT2, DAD1, DAND5, DARS2, DBI, DBT, DBX1, DBX2, DCAF17, DCAF7, DCAF8, DCLK1, DCLK2, DDX1, DDX18, DDX19A, DDX21, DDX3X, DDX3Y, DDX5, DEK, DGCR6, DGCR8, DGKD, DGKK, DHCR24, DHCR7, DHX15, DHX32, DHX37, DHX9, DIAPH3, DIPK1A, DKC1, DLG4, DLL1, DMRT3, DMRTA2, DMTN, DNAJA1, DNAJB1, DNAJB11, DNAJC3, DOCK7, DOK5, DPH3, DPH6, DPYSL3, DPYSL5, DSTN, DTNA, DTNBP1, DUS4L, DUSP16, DUSP6, DYNC1I2, DYNC2LI1, DYNLL1, DZIP3, EAF1, EBF1, ECSIT, EDA, EDARADD, EDN1, EEA1, EEF1A1, EEF1B2, EEF1G, EEF2, EEF2K, EEIG1, EFNA2, EFNA4, EFNA5, EFNB2, EGFLAM, EHBP1, EHBP1L1, EID1, EIF1, EIF1B, EIF2AK1, EIF2S1, EIF2S2, EIF3A, EIF3F, EIF3H, EIF4A2, EIF4G2, EIF5, EIF5A, EIF5B, EIF6, ELOVL1, ELOVL6, ELOVL7, ELP4, EML5, EMX2, ENDOV, ENO2, ENTPD6, EP400, EPB41L2, EPHA4, EPHA7, ERAL1, ERI3, ESPN, ETNPPL, EXOSC2, EXOSC3, EXT1, EYA2, EZH1, FAF1, FAM110B, FAM133B, FAM162A, FAM181B, FAM204A, FASN, FAT1, FBN2, FBRSL1, FBXO10, FBXO22, FBXO25, FBXO36, FBXW2, FDFT1, FDPS, FEZ1, FEZF2, FGF17, FGF18, FGF3, FHL1, FIGN, FKBP11, FKTN, FLII, FLNB, FNBP1L, FNDC3A, FOCAD, FOXA2, FOXB1, FOXD1, FOXD4, FOXG1, FOXN3, FOXP1, FOXP2, FREM1, FREM2, FRZB, FST, FTH1, FUBP1, FUT8, FXYD2, FXYD7, FZD1, FZD2, FZD5, FZD9, G2E3, GAD1, GADD45A, GAL, GALNT7, GALNT9, GAMT, GAPDH, GAR1, GAS1, GBE1, GCAT, GCC1, GCSH, GDI2, GGCT, GIPC1, GKAP1, GLB1, GLDC, GLI1, GLI3, GLIPR2, GLOD4, GLS, GMNN, GNA14, GNAI2, GNAQ, GNAS, GNB4, GNG3, GNL3, GNRH1, GOLGA3, GOLM1, GOLM2, GOT1, GPC3, GPC6, GPX4, GPX7, GRAMD1B, GRB10, GRB14, GREM1, GRINA, GRPEL1, GSC, GSE1, GSK3B, GSR, GSTM5, GTPBP3, GTPBP4, GYS1, H1-0, H1-5, H2AC12, H2AZ1, H4C16, HADH, HAPLN3, HCK, HDAC6, HDGFL3, HDLBP, HEBP1, HELLS, HES1, HESX1, HHIP, HIF1A, HIGD1A, HIKESHI, HINT2, HK2, HMGA1, HMGB1, HMGCR, HMGCS1, HMGN1, HMGN2, HMMR, HNRNPAB, HNRNPH1, HNRNPK, HNRNPL, HNRNPM, HNRNPU, HNRNPUL1, HOMER3, HOPX, HOXB1, HPCAL1, HPRT1, HRAS, HS3ST3B1, HSBP1, HSCB, HSD11B2, HSD17B7, HSD17B8, HSP90B1, HSPA4, HSPA5, HSPA8, HSPD1, HSPE1, ICA1, ID2, IDH1, IDH2, IDH3G, IDI1, IER5, IFITM2, IFRD1, IFT25, IFT52, IGDCC3, IGF1R, IGF2BP2, IGF2BP3, IGFBP2, IGFBP5, IGFBPL1, IKBIP, IL17RD, ILDR2, IMMP1L, IMMT, INCENP, ING1, INHA, INSIG1, IQGAP1, IQSEC1, IRF8, IRGQ, IRS2, IRS4, ITCH, ITGA6, ITGA9, ITIH5, IVNS1ABP, JARID2, JPH4, JUND, KASH5, KCNA1, KCNE3, KDM2B, KDM4A, KDM5D, KIF23, KIZ, KLF2, KLHL14, KLHL23, KMT2A, KMT2C, KMT2E, KNL1, KNOP1, KNSTRN, KPNA3, KRCC1, KRT18, KTN1, L1TD1, LAMTOR2, LAPTM4A, LARP7, LBX2, LCMT1, LDHA, LDLR, LHX2, LIMA1, LIMK1, LIPG, LIX1, LMO3, LMX1A, LPAR1, LPAR4, LPP, LRATD2, LRFN1, LRRC1, LRRC10B, LRRC23, LRRC59, LRRN1, LRRTM3, LSAMP, LSM12, LSR, LSS, LY6E, LYAR, LYPD2, LZTS2, MACROH2A1, MAF, MAGED1, MAN1A2, MANF, MAOB, MAP1B, MAP2K6, MAP3K10, MAP3K7, MAP4, MAPKAPK2, MARK4, MAST4, MAT2A, MB21D2, MCAT, MCF2, MCL1, MCM7, MDK, MDN1, MECOM, MED13L, MEIS1, MEIS2, METAP2, METRN, MEX3A, MEX3C, MFSD1, MGA, MGARP, MID1, MID1IP1, MIX23, MLLT10, MLLT3, MMD, MMP2, MN1, MORN2, MPHOSPH10, MPHOSPH8, MPPED1, MPRIP, MRFAP1, MROH8, MRPL1, MRPL12, MRPL14, MRPL18, MRPL20, MRPL30, MRPL36, MRPL42, MRPL52, MRPS34, MRTO4, MSH5, MSI2, MSMO1, MSX1, MSX2, MT-ATP8, MT-ND2, MT-ND3, MT-ND4L, MTA1, MTCL1, MTFR1, MTIF2, MTPN, MTSS1, MTTP, MTUS1, MVD, MVK, MXD4, MYBPC3, MYEF2, MYH10, MYL6, MYLK, NAA38, NABP2, NAP1L1, NARS1, NAV1, NCAPH2, NCBP2, NCOA4, NDN, NDNF, NDUFB11, NDUFB5, NDUFC2, NDUFS1, NEB, NEBL, NECTIN2, NECTIN3, NECTIN4, NEDD4, NEK1, NENF, NES, NET1, NEXN, NFIA, NHERF1, NHP2, NID2, NINJ1, NIP7, NKD1, NKX2-1, NKX2-2, NKX2-4, NKX6-1, NKX6-2, NLGN1, NLGN3, NME1, NME2, NME4, NMT1, NNAT, NOL9, NOP58, NOS3, NPEPPS, NPM3, NPNT, NPPA, NPTX2, NR1I3, NR2F2, NRG1, NRIP1, NRK, NRP1, NSA2, NSDHL, NSG2, NSMCE1, NSMCE4A, NT5C3A, NT5DC2, NTF3, NTNG1, NTRK3, NUCLEOLIN, NUDCD3, NUDT3, NUP62, NUP88, NVL, OAZ1, OGDH, OGT, OLA1, OLFM1, OLIG2, OSBPL1A, OSBPL8, OTUD6B, OTULIN, OTX1, OTX2, OXA1L, P3H4, P4HA1, PA2G4, PABIR2, PABPC1, PABPN1, PAM, PAPPA, PAPSS1, PAQR4, PARK7, PAX3, PAX6, PAX7, PBDC1, PBRM1, PCBP4, PCDH17, PCDH18, PCDH8, PCMTD1, PCMTD2, PCYT2, PDAP1, PDCD11, PDHA1, PDIA3, PDIA4, PDIA6, PDP2, PDS5B, PDSS1, PDZD2, PDZD4, PDZRN3, PEG10, PER3, PEX3, PFDN2, PFDN5, PFKL, PFN1, PGK1, PGLS, PHACTR4, PHB1, PHB2, PHC1, PHF14, PHF5A, PHKB, PHLDA1, PHLDA2, PHLDB1, PHYKPL, PIGP, PIGQ, PIGX, PIK3C3, PIK3CA, PIM1, PIM2, PIM3, PIMREG, PIPOX, PITX2, PJVK, PKDCC, PKIA, PLAGL1, PLAT, PLAUR, PLCH1, PLEKHA1, PLEKHA6, PLEKHD1, PLEKHF2, PLEKHG2, PLIN2, PLOD2, PLPP3, PLS3, PLXNC1, PMF1, PMP22, PMVK, PNO1, PNP, PNPLA7, POLR2D, POLR2H, POLR2I, POLR2L, POLR3G, POP5, POR, PORCN, POU3F1, PPA1, PPAT, PPIA, PPM1G, PPM1H, PPM1L, PPP1R11, PPP1R14B, PPP3CA, PPP6R1, PQBP1, PRDM1, PRDX1, PRDX5, PRDX6, PRELID3B, PRIMA1, PRKAR2A, PRKCA, PRKCZ, PRMT1, PRMT3, PRP4K, PRR36, PRR5, PRR5L, PRR7, PRRG4, PRRX1, PRTG, PSEN1, PSKH1, PSMA3, PSMB10, PSMC3, PSMC3IP, PSMC5, PSMD11, PSMD6, PTBP1, PTCD2, PTCH1, PTCH2, PTEN, PTGES3, PTH1R, PTMA, PTMS, PTP4A3, PTPN13, PTPRS, PTPRZ1, PUF60, PUM3, PWP1, PYCARD, QTRT2, RAB11FIP2, RAB11FIP4, RAB34, RABAC1, RACK1, RAMP2, RAN, RARB, RARS1, RASA2, RASGRP2, RASL10B, RASL11A, RAX, RB1CC1, RBBP7, RBFOX1, RBFOX2, RBM11, RBM3, RBMS1, RBMXL1, RBPMS2, RCC2, RCN1, RDH10, REXO2, RFX4, RGCC, RGS16, RGS20, RHBDD2, RHOT2, RND3, RNF157, RNF170, ROMO1, ROR2, RPA3, RPF1, RPGRIP1, RPIA, RPL10A, RPL11, RPL12, RPL13, RPL14, RPL15, RPL17, RPL18, RPL18A, RPL19, RPL21, RPL22, RPL22L1, RPL23, RPL23A, RPL26, RPL27, RPL27A, RPL28, RPL29, RPL3, RPL30, RPL32, RPL34, RPL35A, RPL36A, RPL37, RPL38, RPL4, RPL41, RPL5, RPL6, RPL7, RPL7A, RPL8, RPL9, RPLP0, RPLP1, RPN1, RPRM, RPS10, RPS11, RPS12, RPS13, RPS14, RPS15, RPS15A, RPS16, RPS17, RPS18, RPS19, RPS20, RPS21, RPS23, RPS24, RPS25, RPS27A, RPS28, RPS29, RPS3, RPS4X, RPS5, RPS6, RPS7, RPS8, RPS9, RPSA, RRAGB, RRM2, RRP15, RSL1D1, RSRC2, RTN1, RTN3, RTN4RL1, RXRB, RYBP, SALL2, SALL4, SAMD4A, SAMM50, SASH1, SBDS, SBF1, SBF2, SC5D, SCAPER, SCD5, SCG5, SCHIP1, SCLT1, SCN5A, SCRIB, SCRN2, SCUBE1, SCUBE2, SCUBE3, SDF2L1, SEC11A, SEC61G, SEC62, SECISBP2, SEL1L, SELENOS, SEMA3A, SEMA3E, SEMA6A, SERBP1, SERINC5, SESN3, SET, SETD5, SF3B5, SFRP1, SFT2D2, SGCE, SGPP2, SHH, SHISA2, SHLD2, SIGMAR1, SIN3A, SIN3B, SINHCAF, SIPA1L1, SIPA1L3, SIX6, SKIDA1, SKIL, SKP1, SLBP, SLC13A4, SLC16A2, SLC16A3, SLC19A1, SLC1A3, SLC20A1, SLC25A20, SLC25A4, SLC25A5, SLC27A2, SLC2A3, SLC35B1, SLC38A10, SLC38A2, SLC39A7, SLC66A2, SLC6A9, SLC7A1, SLF2, SLIT2, SLIT3, SLTM, SMAD4, SMARCD1, SMC1A, SMIM14, SMN1, SMO, SMPD4, SMS, SNAPC1, SNAPC5, SND1, SNRNP40, SNRNP70, SNRPD1, SNRPN, SNX10, SNX30, SNX7, SOCS7, SOX1, SOX11, SOX12, SOX21, SOX3, SOX9, SP6, SP8, SPATA6, SPCS2, SPG11, SPINK2, SPON1, SPRY4, SQLE, SQSTM1, SRCIN1, SREBF2, SRM, SRP14, SRP19, SRP9, SRPK1, SRSF1, SRSF10, SRSF2, SSBP1, SSR4, ST13, ST8SIA4, STAP2, STARD4, STIP1, STK26, STK3, STK32B, STMN2, STOX2, STRBP, STX17, STXBP5, SULT4A1, SUMO2, TAC1, TACC1, TADA2B, TAF1D, TAF6, TAFA1, TAFA2, TAGLN2, TAL2, TALDO1, TANC2, TARDBP, TARS2, TASOR, TBL1XR1, TDRD3, TDRKH, TEAD1, TEC, TECR, TENM3, TENM4, TFAP2C, TFDP1, TFE3, TGFB1I1, TGFB2, TGIF1, TGS1, THBS1, THBS4, THNSL1, THOC7, TIA1, TIGAR, TIMM17A, TIMP3, TIMP4, TLE4, TLE5, TLN2, TLNRD1, TLX1, TMA16, TMBIM1, TMCO1, TMCO6, TMED9, TMEM100, TMEM108, TMEM132B, TMEM132C, TMEM147, TMEM14C, TMEM205, TMEM245, TMEM256, TMEM263, TMEM38B, TMEM47, TMEM97, TMEM9B, TMSB10, TMSB4X, TMTC2, TNK2, TNKS, TNKS2, TNRC18, TNRC6A, TOMM40, TOMM5, TOMM7, TOP1, TOP2B, TOX3, TPBG, TPD52L1, TPM2, TPT1, TRA2A, TRADD, TRAPPC6A, TRIB2, TRIL, TRIM35, TRIM37, TRIO, TRNT1, TRPC4, TRPS1, TSEN15, TSPAN13, TUBA1B, TUBB, TUBB4A, TUBB6, TUNAR, TWIST1, TXLNA, TXN, TXN2, TXNDC11, TXNDC17, TXNIP, TXNRD1, TYW5, U2AF1, UAP1L1, UBB, UBE2G1, UBE2H, UBE2K, UBE2N, UBE2QL1, UBE2R2, UBE4B, UBL3, UBR3, UBR4, UCK2, UFM1, UGCG, UGDH, UGP2, UNG, UPF3B, UPP1, UQCRB, USP11, USP14, USP15, USP2, USP51, UTP14C, UTY, VANGL1, VCAN, VEGFC, VEZF1, VLDLR, VPS26A, VPS35, VSTM2B, VTA1, WBP11, WDR43, WDR45B, WDR53, WDR70, WIZ, WLS, WNT16, WNT7B, WNT8B, WSCD1, WTIP, XBP1, YBX1, YEATS4, YIPF5, YLPM1, YWHAE, YWHAH, ZBTB10, ZBTB14, ZBTB16, ZC3H15, ZC3H6, ZCCHC10, ZFAND1, ZFAND5, ZFHX4, ZFP36L1, ZFR2, ZFYVE16, ZFYVE21, ZFYVE9, ZIC1, ZIC2, ZIC3, ZIC4, ZIC5, ZNF219, ZNF296, ZNF318, ZNHIT3, ZNRF1, ZRANB2, ZSCAN10, ZSWIM6
Column: elife-102819-supp10.xlsx-forebrain-gene

Paper: PMC11975377 (part 1 of 3)
